Source: Rummagene, which extracts columns of genes from supplementary tables. Genes are given as human symbols even where the study used another organism, and not in the table's order.

Genes (5): ESR1, HCFC1, CACNG3, KCNA1, EPC1
Column: diagnostics-15-02479.nxml-Table_5-Target_Protein

Paper: PMC12523441
